Paper: PMC6101942 (part 2 of 4)
Gene lists read by software from the paper's tables and supplementary files (Rummagene). Names were converted to human gene symbols, whatever the organism studied; row order is not kept.

Column: elife-35786-supp2.xlsx-NMP-NC_VS_ES_2FOLD-Unnamed_2
Genes (1921): A2M, AADAT, AAK1, ABCA5, ABCB4, ABCC2, ABHD16A, ABHD17A, ABHD6, ABR, ACADVL, ACAN, ACAP3, ACKR3, ACOX3, ACSBG1, ACSF2, ACSS2, ACTA2, ACVR2A, ACYP2, ADAM12, ADAM19, ADAMTS1, ADAMTS15, ADAMTS4, ADAMTS6, ADAMTS9, ADGRA2, ADGRA3, ADGRD1, ADGRG1, ADGRL3, AFF2, AFF3, AGAP1, AGAP4, AGBL3, AGBL4, AGO4, AGPAT3, AGPAT4, AGT, AIP, AK3, AKR1C1, AKR1C2, AKR7A2, AKT1, ALDH2, ALG14, ALG9, ALK, ALX1, AMIGO2, AMOTL1, ANAPC13, ANGPTL2, ANK2, ANKH, ANKRD1, ANKRD36, ANKRD36B, ANKRD36C, ANKRD44, ANP32B, ANXA1, ANXA2, AP1M1, AP4B1, APBA2, APBB1, APCDD1, APLP1, APMAP, APOD, APPBP2, APPL2, ARAP1, AREL1, ARFGAP3, ARHGAP21, ARHGAP24, ARHGAP28, ARHGAP31, ARHGAP6, ARHGEF11, ARHGEF12, ARHGEF17, ARHGEF2, ARHGEF25, ARID1B, ARID3A, ARID5B, ARK2C, ARL13B, ARL2BP, ARL6IP5, ARMCX3, ARMCX6, ARMH3, ARPC1A, ARRB1, ARRDC3, ARSB, ART3, ASB8, ASCL1, ASIC1, ASIC3, ASXL1, ASXL3, ATAT1, ATF6, ATF6B, ATG4A, ATN1, ATP11A, ATP1A2, ATP1B2, ATP2B4, ATP5MC2, ATP5MG, ATP5MJ, ATP6V1B2, ATP7A, ATP9A, ATP9B, ATPAF2, ATRNL1, ATXN7L2, ATXN7L3B, AUP1, AUTS2, AXIN2, AZIN2, B3GALT2, B3GALT6, B3GAT3, B3GLCT, B3GNT5, B4GALT3, BACE1, BACH2, BAG1, BAG3, BAGE5, BAHCC1, BAIAP2, BBS1, BBS2, BBS5, BBS9, BCAN, BCAR3, BCHE, BCL2L11, BCL2L2, BCL6, BCL7A, BCORL1, BDH2, BGN, BICC1, BICD2, BIN1, BIVM, BIVM-ERCC5, BLMH, BMP1, BMP4, BMP5, BOC, BORCS7, BPNT1, BRI3, BTBD3, BTBD7, BTBD9, BTG2, BTG3, BTN2A1, BTN2A2, BZW2, C11orf87, C15orf40, C15orf61, C16orf46, C19orf44, C1QTNF3, C1QTNF6, C1orf159, C1orf198, C1orf21, C1orf50, C1orf54, C3orf52, C5, C5orf24, C6orf89, C9orf85, CA14, CACNB3, CADM1, CADM4, CALCOCO1, CALCOCO2, CAMK2D, CAMK2N1, CAMLG, CAMSAP2, CAMTA2, CAPN2, CAPN3, CAPN7, CASD1, CASP2, CASP7, CAVIN4, CBFA2T2, CBFB, CBX4, CC2D1B, CC2D2A, CCDC126, CCDC127, CCDC146, CCDC160, CCDC167, CCDC3, CCDC33, CCDC50, CCDC8, CCDC92, CCDC93, CCL23, CCNDBP1, CCNG2, CCNJ, CCNL1, CCNL2, CCSER1, CD248, CD47, CD63, CD68, CD99, CD99L2, CDADC1, CDC42EP1, CDC42SE1, CDH11, CDH19, CDH2, CDH6, CDK18, CDK19, CDK2, CDK20, CDK4, CDK5R1, CDK5RAP3, CDK6, CDKL3, CDKN1A, CDKN1B, CDNF, CDX2, CELF2, CELSR2, CEMIP2, CENPO, CENPV, CEP19, CEP85L, CEP95, CERCAM, CERK, CFAP144, CFL2, CHAD, CHAMP1, CHD3, CHD7, CHKA, CHMP3, CHN2, CHPT1, CHRNA1, CHRNB2, CHST3, CHURC1-FNTB, CIAO3, CIBAR1, CIRBP, CISH, CITED2, CIZ1, CLASP1, CLCN2, CLCN5, CLCN6, CLEC16A, CLEC18B, CLEC2D, CLIP1, CLIP3, CLIP4, CLK2, CLK3, CLMN, CLXN, CMPK1, CMTM1, CMTM3, CMTM5, CMTM7, CMTR1, CNBD2, CNIH3, CNKSR3, CNNM1, CNP, CNPY1, CNRIP1, CNTFR, CNTN4, CNTNAP3, CNTNAP4, COG1, COL11A1, COL11A2, COL1A2, COL25A1, COL27A1, COL2A1, COL4A5, COL5A1, COL5A2, COLEC12, COLGALT2, COMMD6, CORO1C, CORO2B, COTL1, CPE, CPED1, CPLANE1, CPNE2, CPNE4, CPS1, CPXM1, CRABP2, CRACD, CRB2, CREB3L2, CREB5, CREBBP, CREG1, CREM, CRISPLD1, CRMP1, CROT, CRTAP, CRTC1, CRTC2, CRTC3, CRYL1, CS, CSAD, CSF1, CSGALNACT2, CSK, CSTPP1, CTDNEP1, CTDSP1, CTDSPL, CTNS, CTSB, CTSZ, CUEDC1, CUEDC2, CUL5, CUL7, CWC25, CXCR4, CXXC4, CYB5R1, CYBRD1, CYP19A1, CYP27C1, CYREN, CYTH2, CYTH3, CZIB, DAAM2, DAB2, DAB2IP, DACH1, DACT1, DAP, DAPK2, DAZAP2, DCAF10, DCAF12, DCAF5, DCAKD, DCC, DCLK2, DCLRE1B, DCP1A, DCT, DCTD, DCTN2, DCTN3, DCUN1D2, DCUN1D4, DCX, DDAH2, DDHD2, DDIT3, DECR1, DEGS1, DENND2B, DENND4A, DENND5A, DENND5B, DENND6A, DERA, DET1, DGKD, DHRS1, DHX32, DICER1, DIP2A, DIP2B, DIP2C, DIS3L2, DLC1, DLG1, DLG4, DLGAP1, DLGAP4, DLL1, DMD, DMPK, DMXL2, DNAAF9, DNAI4, DNAJB12, DNAJB2, DNAJC1, DNAJC12, DNAJC27, DNAJC4, DNAJC9, DNM1, DNM3, DOCK10, DOCK7, DOT1L, DPH5, DPY19L2, DPY19L4, DPYD, DPYSL4, DPYSL5, DRD2, DRP2, DTX4, DUSP1, DUSP14, DUSP15, DUSP4, DVL2, DYM, DYNC2LI1, DYNLL2, DYNLT2B, DYRK2, DYRK4, DZIP1, DZIP1L, E2F5, EBF1, EBF2, ECEL1, EDA2R, EDC3, EDC4, EDEM3, EDNRA, EDNRB, EEF1AKMT1, EEF1AKMT3, EFNA2, EFNA5, EFNB1, EFNB2, EFNB3, EFS, EGFLAM, EGR1, EGR3, EIF3F, EIF3L, EIF4ENIF1, ELAVL3, ELAVL4, ELF1, ELFN1, ELK4, ELMO2, ELMOD3, ELOVL2, ELP3, EMC3, EMCN, EMP3, ENC1, ENOX1, ENOX2, ENPEP, ENPP2, EPHA4, EPHB2, EPHB3, EPHX2, EPM2A, EPM2AIP1, EPS8, ERBB3, ERBIN, ERCC1, ERCC3, ERF, ERGIC3, ETFA, ETS1, EVI5, EVL, EYA1, EYA2, EYA4, FAABTP, FABP7, FAM110A, FAM110B, FAM13B, FAM156A, FAM168A, FAM168B, FAM193A, FAM217B, FAM219B, FAM222A, FAM228B, FAM229B, FAM50A, FAM53B, FAM89B, FAM8A1, FANCC, FANK1, FAXDC2, FBLN1, FBLN7, FBN2, FBRS, FBXL14, FBXL17, FBXL2, FBXL20, FBXL3, FBXL7, FBXO10, FBXO11, FBXO17, FBXO7, FBXO8, FBXW8, FCHSD2, FER, FGD1, FGFBP3, FGFR1OP2, FHL1, FHL3, FIGN, FIGNL1, FIGNL2, FILIP1L, FJX1, FKBP10, FKBP15, FKBP7, FKBP9, FLRT1, FLRT3, FMNL3, FN1, FNDC3A, FNDC5, FNIP1, FNIP2, FNTB, FOCAD, FOS, FOXD2, FOXO3, FOXP2, FREM1, FRMD4A, FRMD4B, FRZB, FSD1L, FUNDC2, FXR2, FXYD1, FYN, FYTTD1, FZD1, FZD10, FZD2, FZD3, GAB1, GAB2, GABARAP, GADD45A, GAL3ST4, GALK2, GALNT11, GAS1, GAS2, GAS2L3, GAS7, GASK1B, GATAD2B, GATC, GBA1, GBF1, GDF10, GDF11, GDI1, GFRA1, GFRA2, GFRA3, GGT7, GIT1, GJB1, GJC3, GLDN, GLI3, GLOD4, GLRA2, GLRB, GLRX2, GLUL, GMFG, GNAI1, GNAS, GNE, GNG11, GNG2, GNG7, GNS, GPAM, GPATCH1, GPATCH11, GPC2, GPHN, GPR137B, GPR153, GPR161, GPR17, GPR173, GPR19, GRAMD4, GREB1, GREB1L, GREM1, GRINA, GRK5, GSK3B, GSN, GSTA4, GSTM2, GSTM3, GSTM4, GTF2B, GTF2IRD2B, GUCY1A1, GUCY1B1, GUK1, GYPC, H2AZ2, HADH, HADHB, HAS2, HCFC2, HDAC4, HDAC5, HDAC6, HDAC9, HECTD2, HECW2, HEG1, HERPUD1, HES1, HEXA, HEXIM1, HEY1, HEYL, HGSNAT, HHAT, HHIP, HIC2, HIGD2A, HIPK2, HIPK3, HIVEP3, HMBOX1, HMCN1, HMGN3, HMGXB3, HNMT, HNRNPA1L2, HOMER3, HOMEZ, HOOK3, HOXA1, HOXA2, HOXA3, HOXA4, HOXA5, HOXA6, HOXA7, HOXB1, HOXB2, HOXB5, HOXB6, HOXB7, HOXB8, HOXB9, HOXC8, HOXC9, HOXD3, HOXD4, HP1BP3, HS2ST1, HSD17B11, HSF1, HSF2, HSF2BP, HSPG2, HUNK, HYCC2, ICA1L, ID3, IDH2, IDNK, IER5, IFFO1, IFFO2, IFI16, IFI27L2, IFI6, IFIT3, IFIT5, IFT172, IFT46, IFT81, IFT88, IGDCC3, IGF2, IGF2R, IGFBP3, IGFBP5, IGSF11, IGSF3, IKBKB, IKZF4, IL10RB, IL6ST, IL7R, ILDR2, ILKAP, INIP, INKA1, INPP1, INPPL1, INSC, INSIG1, INSM1, INTS12, INTS15, INTS6L, INTS7, INTS9, IPO13, IPPK, IQCK, IRF9, IRS2, ISL1, ISLR, ISYNA1, ITFG2, ITGA4, ITGA5, ITGA8, ITGA9, ITGAE, ITIH4, ITPRID2, JAG1, JAGN1, JAM3, JOSD1, JUNB, KALRN, KANK4, KANSL1, KANSL3, KAT2B, KAT6A, KAT8, KBTBD6, KCNE1, KCNJ12, KCNK5, KCNN3, KCTD1, KCTD15, KCTD2, KCTD21, KDELR2, KDELR3, KDM1B, KDM6B, KIAA0232, KIAA0586, KIAA1328, KIAA1549L, KIAA1586, KIDINS220, KIF21B, KIFAP3, KIRREL1, KLF11, KLF12, KLF3, KLF6, KLHDC1, KLHDC8B, KLHL20, KLHL22, KLHL42, KLHL8, KMT2E, KMT5A, KPNA1, KRABD4, KRTAP21-1, L1CAM, LAMA4, LAMB1, LAPTM5, LBH, LCOR, LDAH, LDB1, LDLRAD3, LDLRAP1, LEF1, LGI4, LHFPL6, LIG4, LIMCH1, LIMS2, LIN52, LIN54, LINS1, LITAF, LIX1L, LMAN2L, LMBR1L, LMF1, LMO4, LNP1, LNPEP, LNPK, LONP2, LOXL1, LPAR4, LPAR6, LPCAT2, LRCH1, LRCH2, LRCH3, LRFN5, LRIG3, LRP12, LRP2, LRP4, LRPAP1, LRRC10B, LRRC17, LRRC23, LRRC27, LRRC28, LRRC37A3, LRRC37B, LRRC4, LRRC41, LRRC4B, LRRC57, LRRC58, LRRN4CL, LRTM1, LSAMP, LSM11, LUC7L, LUM, LYG1, LYRM2, LYST, M6PR, MACIR, MACO1, MACROH2A1, MACROH2A2, MAGED1, MAGED2, MAGEH1, MAML1, MAML2, MAML3, MAN1A2, MAN1C1, MAN2A2, MAN2B1, MAN2B2, MAP1A, MAP2, MAP2K5, MAP3K11, MAP3K12, MAP3K13, MAP3K15, MAP4K4, MAP4K5, MAPK10, MAPK4, MAPK8IP3, MAPKAPK2, MARCKS, MARVELD1, MAT2A, MATCAP1, MATCAP2, MAX, MBD5, MBD6, MBNL1, MBNL2, MBOAT2, MCC, MCCC1, MDGA1, MDGA2, MEAF6, MED12, MED13L, MED17, MED31, MED8, MEF2A, MEF2C, MEGF10, MEGF9, MEIS1, MEIS2, MEIS3, METAP1D, METRN, METTL9, MEX3B, MFSD11, MGLL, MICAL3, MICU1, MIMS2, MINDY3, MITF, MKRN2, MLLT11, MLLT3, MLLT6, MMAB, MMACHC, MMD, MMP14, MMP17, MMP2, MMRN1, MN1, MOB3A, MOCS2, MOK, MON2, MORN4, MOXD1, MPC1, MPG, MPRIP, MPV17, MPZ, MRAS, MRGPRD, MROH8, MSI1, MSI2, MSL1, MSL3, MSRA, MSRB3, MSX2, MTCL2, MTFR1L, MTMR3, MTMR4, MTMR6, MTR, MTRFR, MTSS1, MTSS2, MUSTN1, MVB12B, MXD1, MXI1, MYBL1, MYCN, MYO16, MYO9B, MYOF, MYOM1, MYOM2, N4BP2L2, NAA38, NAA40, NAALAD2, NABP1, NAIP, NAP1L5, NAPEPLD, NAV1, NAV3, NBPF1, NBPF10, NBPF11, NBPF12, NBPF14, NBPF15, NBPF19, NBPF20, NBPF26, NBPF3, NBPF8, NBPF9, NCALD, NCAM1, NCOA1, NCOA5, NCOA6, NCR3LG1, NDNF, NDP, NDST1, NDST2, NDUFAF3, NECTIN3, NEDD9, NEFL, NEFM, NEK9, NELFCD, NEO1, NES, NETO2, NEU1, NEUROD1, NEUROD4, NEUROG1, NF1, NFATC3, NFATC4, NFKB1, NFRKB, NFYC, NGFR, NHLH1, NID1, NID2, NIN, NISCH, NIT2, NKAIN4, NKD1, NLGN3, NME5, NMNAT1, NMT2, NNT, NOD1, NOG, NOL4L, NOTCH2, NOVA1, NPAS3, NPC1, NPHP4, NPIPA1, NPL, NPR3, NR2F1, NR2F2, NR4A1, NRCAM, NREP, NRG1, NRIP1, NRM, NRP1, NRP2, NRSN2, NSD2, NSMCE2, NT5C3B, NT5DC3, NTAQ1, NTN5, NTRK2, NUAK1, NUDT4, NUMA1, NUP214, NXF1, NXPH2, OAF, OBSCN, ODF2, OGT, OLFM3, ONECUT2, OR7D2, ORAI3, OS9, OSGEP, OSTN, OTOP1, OTULIN, OXA1L, OXR1, P2RY12, P3H1, PABPC5, PACC1, PACSIN2, PAG1, PANK4, PARD3B, PARD6G, PARP11, PARP16, PARP6, PARVA, PAX3, PAX7, PBK, PCBP4, PCDH7, PCDH8, PCDH9, PCDHB15, PCDHB5, PCED1A, PCGF1, PCGF3, PCNX4, PDCD7, PDE10A, PDE1B, PDE1C, PDE4D, PDGFC, PDGFRA, PDIK1L, PDK2, PDYN, PDZRN3, PELI2, PEX11B, PFDN5, PFN2, PGAP1, PGBD4, PGF, PHC3, PHF2, PHF21A, PHF21B, PHF6, PHF8, PHYHIPL, PI4KA, PI4KB, PIGG, PIGH, PIGM, PIGU, PIGX, PIK3R1, PIK3R3, PIP4K2B, PJA1, PJVK, PKDCC, PKNOX2, PLA2G4A, PLAT, PLAUR, PLCB4, PLEKHG1, PLEKHH1, PLEKHO1, PLIN2, PLK2, PLOD3, PLP1, PLXNA2, PLXNA3, PLXNA4, PM20D2, PMEL, PMP2, PMP22, PMS2, PNMA1, PNRC1, POGK, POGLUT1, POGLUT2, POLDIP3, POLH, POLR1E, POLR1H, POLR3B, POLR3C, POMT1, POMT2, POP1, POPDC1, POSTN, POTEE, POTEF, POTEI, PPA1, PPARD, PPFIBP1, PPIL2, PPM1D, PPM1L, PPP1R10, PPP1R14C, PPP1R15A, PPP1R17, PPP1R18, PPP1R3C, PPP1R3E, PPP1R9B, PPP2R2D, PPP3CC, PQBP1, PRADC1, PRCP, PRDM1, PRDM11, PRDM12, PRDM2, PRELP, PREX1, PRH1, PRKACA, PRKCD, PRKCE, PRKCSH, PRKD1, PRKN, PRKRIP1, PRMT2, PROS1, PROSER3, PROX1, PRR14, PRR3, PRR4, PRRG1, PRRX1, PRTG, PSD3, PSMD9, PTCH1, PTCHD4, PTEN, PTGR3, PTN, PTPN1, PTPN21, PTPN3, PTPRJ, PTPRM, PTRHD1, PUDP, PYGO1, PZP, QPRT, R3HCC1, R3HDM2, RAB22A, RAB30, RAB5B, RAB5C, RAB7B, RABL2A, RABL2B, RAD52, RAD54L2, RADX, RAE1, RAI1, RALB, RALGDS, RANBP17, RAP1GDS1, RARA, RARB, RASA3, RASA4, RASGEF1B, RASGRP3, RB1, RBFOX1, RBFOX2, RBM22, RBM23, RBM4B, RBM5, RBMS2, RBMS3, RBP1, RCBTB2, RCN1, RCOR2, RCOR3, RDH10, RELA, RELL1, RELN, RENBP, REP15, REV3L, RFTN2, RFX2, RFX3, RFX4, RFXANK, RGCC, RGL1, RGR, RGS12, RGS16, RGS20, RGS3, RGS4, RHBDD2, RHOB, RHOBTB2, RHOBTB3, RHOC, RHOJ, RHOU, RIC8B, RILPL1, RIMBP2, RIN2, RIN3, RING1, RIPOR1, RNASE1, RNF113A, RNF122, RNF130, RNF144A, RNF149, RNF157, RNF180, RNF185, RNF19A, RNF24, RNF40, ROBO1, ROPN1B, ROR2, RP9, RPE65, RPIA, RPL9, RPP14, RPRD1B, RPRD2, RPS27L, RPS6KA3, RPTOR, RRAGB, RRAGC, RTF2, RTL8B, RTL8C, RTTN, RUBCNL, RUFY1, RUFY2, RUSC2, RUSF1, RXRB, RXRG, RXYLT1, S100A4, S100B, S1PR1, S1PR2, SAMTOR, SANBR, SAP30, SAP30L, SARM1, SASH1, SATB2, SBDS, SCD5, SCG2, SCMH1, SCML1, SCRG1, SCRN3, SCUBE3, SDC3, SDK2, SDR39U1, SEC22B, SEC24C, SEC31B, SELENBP1, SEMA3C, SEMA6D, SERPINB9, SERTAD2, SESN3, SESTD1, SETBP1, SETD7, SFMBT2, SGCB, SGF29, SGSM2, SH3KBP1, SH3PXD2A, SHF, SHISA4, SIDT2, SIK2, SIK3, SIL1, SIMC1, SIRAL2, SIRPA, SIRT2, SIX1, SKA2, SKAP2, SLC10A7, SLC16A4, SLC25A20, SLC25A37, SLC25A51, SLC26A11, SLC29A4, SLC2A4, SLC30A4, SLC35D1, SLC35D2, SLC35D4, SLC35E2B, SLC35E3, SLC35F1, SLC35F2, SLC39A6, SLC44A2, SLC5A12, SLC60A2, SLC6A16, SLC7A10, SLC8A3, SLC9A9, SLC9B2, SLFN5, SLIT2, SLIT3, SLITRK1, SLITRK5, SLITRK6, SLN, SMAD3, SMAP2, SMARCA2, SMARCC2, SMARCD3, SMDT1, SMN1, SMOC1, SMOX, SMPD1, SMURF1, SMYD2, SMYD3, SNAI1, SNAI2, SNAP25, SNAP29, SNN, SNX1, SNX14, SNX24, SNX30, SNX32, SOAT1, SOBP, SORCS1, SOS2, SOX10, SOX11, SOX5, SOX9, SP2, SPAG9, SPATA22, SPATA31C1, SPATA31C2, SPATA7, SPEF2, SPHK1, SPMIP4, SPON1, SPPL3, SPSB4, SPTBN1, SRC, SREBF2, SRGAP2, SRGAP2B, SRGAP2C, SRGAP3, SRPRB, SRR, SRSF12, SRSF5, SRSF8, SSBP2, SSBP4, SSH1, SSH2, SSR4, SST, ST3GAL4, ST3GAL5, ST3GAL6, ST6GALNAC2, ST8SIA1, ST8SIA2, ST8SIA5, STAC3, STAG1, STARD13, STARD3NL, STARD5, STARD9, STAT4, STK10, STK36, STK40, STMN2, STRA6, STRIP1, STX10, STX12, STX5, STXBP1, SUCLG1, SUFU, SULT1C4, SUOX, SUSD1, SUSD2, SUSD6, SVIL, SYNGR1, SYNJ1, SYNPO2L, SYT11, SYTL2, TAGLN3, TAMALIN, TANC1, TANC2, TAOK2, TAS2R10, TAS2R14, TBC1D12, TBC1D19, TBC1D20, TBC1D3E, TBC1D3G, TBC1D3L, TBC1D9, TBX2, TBX3, TBXAS1, TCAF1, TCAIM, TCEAL1, TCF25, TCHP, TCTN1, TCTN2, TEF, TENM4, TENT5A, TERF2IP, TET2, TEX261, TFAP2A, TFAP2B, TFAP2C, TGFBR3, TGM2, THBS3, THG1L, THOC5, THRA, TIAM1, TIFA, TIMP3, TIPARP, TJP1, TKTL1, TLE3, TLNRD1, TM9SF1, TMCC2, TMED4, TMEM101, TMEM106C, TMEM109, TMEM116, TMEM117, TMEM120A, TMEM123, TMEM131, TMEM132A, TMEM132C, TMEM150C, TMEM164, TMEM169, TMEM176A, TMEM18, TMEM182, TMEM185B, TMEM217, TMEM218, TMEM229B, TMEM231, TMEM25, TMEM254, TMEM263, TMEM31, TMEM39B, TMEM41A, TMEM44, TMEM50B, TMEM62, TMEM97, TMEM98, TMLHE, TMOD2, TMTC2, TMUB2, TNFAIP3, TNFRSF10B, TNFRSF10D, TNFRSF19, TNFSF4, TNS2, TNS3, TOB1, TOE1, TOGARAM1, TOM1L2, TOX3, TP53BP2, TP53I11, TP53INP1, TPH1, TPPP3, TPRA1, TRAF3, TRAFD1, TRAPPC2, TRIL, TRIM16, TRIM44, TRIM73, TRIM9, TRIO, TRIR, TRMT9B, TRO, TRPV1, TSC22D1, TSC22D2, TSHZ1, TSHZ2, TSNAXIP1, TSPAN11, TSPAN14, TSPAN18, TSPAN3, TSPAN9, TSPYL2, TSPYL4, TTC13, TTC17, TTC23, TTC28, TTC3, TTC7B, TTLL1, TTLL11, TTLL3, TTPA, TTYH1, TTYH2, TUBGCP4, TUBGCP5, TULP3, TWSG1, TXN2, TXNDC11, TXNDC15, TXNIP, TYMS, UBE2B, UBE2D4, UBE2E3, UBE2J1, UBE2L6, UBE2R2, UBL3, UBQLN4, UBXN2A, UBXN8, UFC1, UGDH, UGGT2, UHRF1, ULBP3, ULK2, UNC5C, UNK, UQCC6, USE1, USP11, USP21, USP3, USP30, USP40, USP42, USP47, USP54, UTRN, VAMP2, VAMP3, VASH1, VEZF1, VGLL4, VIM, VPS11, VPS13B, VPS16, VPS26B, VPS28, VPS36, VPS37B, VPS54, VSTM2B, VSTM4, VTI1A, VWCE, WASHC1, WDR13, WDR19, WDR37, WDR47, WDR5B, WDR83OS, WDR86, WDTC1, WLS, WNT5A, WSB1, XKR7, XPA, XPNPEP1, XRCC1, XYLB, YAF2, YJU2B, ZBED4, ZBTB1, ZBTB10, ZBTB16, ZBTB18, ZBTB39, ZBTB40, ZC3H12C, ZC3H8, ZCCHC24, ZCCHC4, ZDHHC6, ZEB1, ZEB2, ZFAND2A, ZFAND2B, ZFAND3, ZFHX3, ZFP30, ZFP36, ZFP36L1, ZFP91, ZFX, ZFYVE1, ZFYVE27, ZHX1, ZHX3, ZIC1, ZKSCAN1, ZMAT3, ZMYM5, ZNF112, ZNF124, ZNF148, ZNF184, ZNF2, ZNF25, ZNF250, ZNF266, ZNF276, ZNF286A, ZNF3, ZNF316, ZNF324, ZNF343, ZNF346, ZNF37A, ZNF383, ZNF385A, ZNF407, ZNF410, ZNF436, ZNF438, ZNF503, ZNF514, ZNF516, ZNF518B, ZNF521, ZNF526, ZNF548, ZNF557, ZNF558, ZNF584, ZNF618, ZNF621, ZNF624, ZNF664, ZNF70, ZNF703, ZNF704, ZNF713, ZNF75D, ZNF777, ZNF79, ZNF800, ZNF804A, ZNF846, ZNF862, ZP3, ZSCAN5A, ZSWIM6, ZSWIM7, ZSWIM8, ZYG11B

Column: elife-35786-supp2.xlsx-NMP-NC_UNIQUE_VS_ES-Unnamed_0
Genes (695): AADAT, AAK1, ABCB4, ABCC2, ACADVL, ACAN, ACAP3, ACOX3, ACSBG1, ACSS2, ACVR2A, ADAM19, ADAMTS15, ADGRD1, AGBL3, AGPAT3, AGT, AK3, AKR7A2, ALDH2, ALG14, ALK, ANK2, ANKRD44, APCDD1, APLP1, APPBP2, APPL2, AREL1, ARHGAP21, ARHGAP24, ARID1B, ARL13B, ARMH3, ARSB, ART3, ASXL3, ATF6B, ATP5MC2, ATP5MG, ATP6V1B2, ATPAF2, ATXN7L2, ATXN7L3B, AUP1, AUTS2, B3GALT2, B3GALT6, B3GLCT, B3GNT5, BAG1, BAGE5, BBS9, BCAN, BCL2L11, BDH2, BICC1, BIN1, BIVM, BIVM-ERCC5, BPNT1, BRI3, BTBD7, BTBD9, BTN2A2, C11orf87, C15orf40, C1QTNF3, C1orf159, C1orf198, C5, C6orf89, C9orf85, CALCOCO2, CAMLG, CAPN3, CASP7, CCDC127, CCDC146, CCDC93, CCL23, CCNJ, CDH19, CDH2, CDK18, CDK20, CDK4, CDKL3, CDNF, CDX2, CEMIP2, CENPO, CENPV, CEP19, CEP95, CERK, CFAP144, CHAMP1, CHD3, CHKA, CHN2, CHPT1, CHRNA1, CHRNB2, CHURC1-FNTB, CIAO3, CLEC16A, CLEC18B, CLEC2D, CLK2, CMTM1, CMTR1, CNBD2, CNIH3, CNNM1, CNPY1, CNTNAP4, COL27A1, COL5A2, CPLANE1, CPNE4, CREG1, CRISPLD1, CRMP1, CROT, CRTC1, CRYL1, CSGALNACT2, CSK, CTNS, CUEDC2, CUL5, CYBRD1, CYP19A1, CYREN, CYTH2, CZIB, DACH1, DAPK2, DCT, DCTD, DCUN1D2, DCUN1D4, DECR1, DEGS1, DGKD, DHRS1, DHX32, DICER1, DIS3L2, DLG1, DLL1, DNAI4, DNAJB12, DNAJB2, DNAJC4, DNAJC9, DOCK7, DPYSL4, DPYSL5, DUSP14, DVL2, DYNLT2B, DZIP1, E2F5, ECEL1, EDC3, EDC4, EDEM3, EDNRB, EEF1AKMT1, EFNB2, EGFLAM, ELAVL3, ELAVL4, ELMO2, ELMOD3, EMC3, ENOX2, EPHA4, EPHB2, EPM2A, ERBIN, ERCC3, EVI5, EYA2, FAABTP, FAM13B, FAM217B, FAM219B, FAM222A, FAM228B, FAM229B, FAM50A, FBXL17, FBXL2, FBXL3, FBXL7, FER, FGFR1OP2, FIGNL1, FN1, FNIP2, FNTB, FOCAD, FOS, FOXD2, FOXP2, FREM1, FZD10, FZD3, GAS2, GATC, GBA1, GJB1, GLOD4, GLRB, GLRX2, GNAS, GNE, GPATCH1, GPC2, GPR153, GPR17, GPR173, GRAMD4, GREM1, GSTA4, GTF2IRD2B, GUCY1A1, GUCY1B1, GUK1, HADH, HADHB, HCFC2, HDAC4, HDAC5, HECTD2, HECW2, HEXIM1, HIPK3, HMGN3, HNRNPA1L2, HOMER3, HOMEZ, HOXA3, HOXA4, HOXA5, HOXA6, HOXA7, HOXB5, HOXB6, HOXB7, HOXB8, HOXB9, HOXC8, HOXC9, HOXD3, HOXD4, HSF2BP, ICA1L, IDNK, IFIT5, IFT81, IFT88, IGF2R, IGFBP3, IGSF11, IGSF3, IKBKB, IL7R, ILDR2, ILKAP, INSM1, INTS6L, INTS7, IPO13, IPPK, IQCK, ISL1, ITGAE, ITIH4, JUNB, KANSL1, KBTBD6, KCNJ12, KCNK5, KCNN3, KCTD15, KCTD2, KCTD21, KDM1B, KIAA0232, KIAA1549L, KIDINS220, KLF11, KLHDC1, KLHL22, KLHL8, L1CAM, LBH, LDLRAP1, LIG4, LIMS2, LMAN2L, LNP1, LPCAT2, LRCH2, LRCH3, LRPAP1, LRRC10B, LRRC17, LRRC23, LRRC37A3, LRRC4, LRRC57, LRRC58, LRRN4CL, LRTM1, LYG1, LYRM2, MACIR, MACROH2A1, MAML1, MAN1A2, MAN1C1, MAN2A2, MAN2B2, MAP3K15, MAP4K5, MAPK8IP3, MARCKS, MAT2A, MATCAP1, MATCAP2, MBOAT2, MCCC1, MDGA1, MDGA2, MED17, MED31, MEF2A, MEGF10, METAP1D, MINDY3, MITF, MLLT3, MMAB, MMACHC, MMD, MMP17, MMRN1, MOCS2, MON2, MRAS, MROH8, MSL3, MSRA, MSRB3, MTMR6, MTR, MTRFR, MTSS1, MYO16, MYO9B, MYOM2, N4BP2L2, NAA38, NAA40, NABP1, NBPF3, NCOA1, NCOA5, NCR3LG1, NDP, NDST1, NDST2, NDUFAF3, NECTIN3, NEDD9, NEFL, NEFM, NEK9, NELFCD, NEUROD1, NEUROG1, NFATC4, NFKB1, NFYC, NIT2, NKAIN4, NME5, NMT2, NOD1, NOVA1, NPAS3, NPHP4, NPIPA1, NREP, NRG1, NSD2, NSMCE2, NT5C3B, NT5DC3, NTN5, NTRK2, NUAK1, NUP214, NXF1, NXPH2, OBSCN, ONECUT2, ORAI3, OS9, OSGEP, OTULIN, P2RY12, PABPC5, PARD3B, PARD6G, PARP11, PCDH8, PCGF3, PCNX4, PDGFC, PDIK1L, PDK2, PHF21B, PHYHIPL, PIGG, PIGH, PIGM, PJVK, PLAUR, PLEKHG1, PLEKHH1, PLEKHO1, PM20D2, PMP2, PMS2, PNMA1, POGK, POGLUT1, POLR3B, POLR3C, POMT1, POMT2, POP1, POPDC1, POSTN, PPARD, PPIL2, PPM1L, PPP1R10, PPP1R14C, PPP1R17, PPP1R3C, PPP2R2D, PQBP1, PRADC1, PRDM11, PRDM12, PRH1, PRKACA, PROSER3, PRR14, PRR4, PRRG1, PRRX1, PSD3, PSMD9, R3HCC1, RAB22A, RAB5B, RABL2A, RABL2B, RAE1, RASGEF1B, RASGRP3, RB1, RBFOX1, RBM4B, RDH10, RELA, REP15, RFX2, RGCC, RGR, RGS12, RGS20, RGS4, RIMBP2, RING1, RNF122, RNF157, RNF185, RPE65, RPIA, RPP14, RPRD2, RPS27L, RPTOR, RRAGB, RRAGC, RTF2, RTL8B, RTL8C, S100A4, SAMTOR, SANBR, SAP30, SAP30L, SARM1, SATB2, SCD5, SCG2, SDR39U1, SETBP1, SGCB, SGF29, SIMC1, SIRAL2, SIX1, SKA2, SLC26A11, SLC2A4, SLC35E2B, SLC35E3, SLC39A6, SLC5A12, SLC9A9, SLIT2, SLITRK6, SLN, SMARCA2, SMARCC2, SMARCD3, SMYD3, SNAP25, SNN, SNX1, SNX14, SNX24, SPAG9, SPATA22, SPATA7, SPEF2, SPMIP4, SPTBN1, SREBF2, SRR, SRSF5, SSH1, ST6GALNAC2, ST8SIA1, ST8SIA5, STAC3, STAG1, STARD13, STK10, STK36, STMN2, STRIP1, STX10, SUOX, SUSD2, SYNJ1, SYNPO2L, SYTL2, TANC1, TAOK2, TAS2R10, TAS2R14, TBC1D3E, TBC1D3L, TCAIM, TCEAL1, TCTN1, TCTN2, TENT5A, TEX261, TGM2, THOC5, TIFA, TJP1, TKTL1, TLNRD1, TMCC2, TMEM106C, TMEM116, TMEM117, TMEM131, TMEM132A, TMEM150C, TMEM176A, TMEM18, TMEM185B, TMEM217, TMEM218, TMEM229B, TMEM25, TMEM254, TMEM41A, TMEM44, TMEM50B, TMEM62, TMUB2, TOE1, TP53BP2, TP53INP1, TPH1, TPPP3, TPRA1, TRAFD1, TRAPPC2, TRIM44, TRIR, TRMT9B, TRPV1, TSC22D1, TSNAXIP1, TSPAN11, TSPAN9, TSPYL4, TTC13, TTLL1, TTLL11, TTPA, TUBGCP5, TULP3, TXNDC15, UBE2B, UBE2J1, UBE2L6, UBXN2A, UBXN8, UGDH, UGGT2, ULBP3, ULK2, USP11, USP40, USP47, USP54, UTRN, VAMP2, VAMP3, VPS16, VPS36, VSTM2B, VTI1A, WDR13, WDR19, WDR47, WDR83OS, WDTC1, XPNPEP1, XYLB, ZBTB1, ZBTB18, ZBTB39, ZBTB40, ZCCHC4, ZDHHC6, ZFP91, ZFX, ZFYVE1, ZFYVE27, ZIC1, ZMYM5, ZNF112, ZNF124, ZNF2, ZNF250, ZNF3, ZNF324, ZNF346, ZNF37A, ZNF383, ZNF514, ZNF518B, ZNF557, ZNF584, ZNF621, ZNF664, ZNF713, ZNF79, ZNF804A, ZNF846, ZNF862, ZP3, ZSCAN5A, ZSWIM7, ZSWIM8, ZYG11B

Column: elife-35786-supp3.xlsx-Sheet1-Unnamed_0
Caption: of distinct axial identity. The detailed list of all TFs can be found in **Supplementary file 3**  List of transcription factors shared between different NC populations
Genes (56): AEBP1, ALX1, ARID3A, ARID5B, ATF7, BACH2, BCL6, BTG2, CAMTA2, CREB3L2, EBF1, EGR1, ELF1, ELK4, ETS1, FOXP4, GLI3, HSF2, IFI16, LEF1, MEF2C, MEIS2, MEIS3, MSX2, MYBL1, NFATC3, NR2F1, NR2F2, PAX3, PAX7, PRDM1, PROX1, RARA, RFX3, RXRB, SMAD3, SNAI1, SNAI2, SOX10, SOX11, SOX5, SOX9, SP2, TBX2, TBX3, TEF, TFAP2A, TFAP2B, TFAP2C, THRA, ZBTB16, ZC3H8, ZEB1, ZEB2, ZFHX3, ZNF148

Column: elife-35786-supp3.xlsx-Sheet1-Unnamed_1
Caption: of distinct axial identity. The detailed list of all TFs can be found in **Supplementary file 3**  List of transcription factors shared between different NC populations
Genes (7): BAZ2A, DLX3, MLX, NFIC, RCOR1, SATB1, TWIST1

Column: elife-35786-supp3.xlsx-Sheet1-Unnamed_2
Caption: of distinct axial identity. The detailed list of all TFs can be found in **Supplementary file 3**  List of transcription factors shared between different NC populations
Genes (49): AFF3, ASCL1, ATF6, CBFA2T2, CBFB, CITED2, CREB5, CREM, DDIT3, EPM2AIP1, FOXO3, GAS7, GATAD2B, HEYL, HIVEP3, HOXA2, HOXB2, IRF9, KLF12, KLF3, KLF6, LCOR, MEIS1, MXD1, MYCN, PRDM2, PRKN, RAI1, RARB, RCOR2, RCOR3, SCMH1, SCML1, SOX6, TSC22D2, ZBED4, ZBTB20, ZFP30, ZFP36L1, ZHX1, ZHX3, ZKSCAN1, ZNF184, ZNF286A, ZNF438, ZNF516, ZNF548, ZNF624, ZNF75D

Column: elife-35786-supp3.xlsx-Sheet1-Unnamed_3
Caption: of distinct axial identity. The detailed list of all TFs can be found in **Supplementary file 3**  List of transcription factors shared between different NC populations
Genes (14): ARNT2, CC2D1B, CREBBP, EBF2, ERF, HES1, HEY1, HSF1, LMO4, MAX, NHLH1, NR4A1, RFX4, RXRG

Column: elife-35786-supp3.xlsx-Sheet1-Unnamed_4
Caption: of distinct axial identity. The detailed list of all TFs can be found in **Supplementary file 3**  List of transcription factors shared between different NC populations
Genes (6): CSRNP2, FOXS1, TCF7L2, TRPS1, ZNF280A, ZNF641

Column: elife-35786-supp3.xlsx-Sheet1-Unnamed_5
Caption: of distinct axial identity. The detailed list of all TFs can be found in **Supplementary file 3**  List of transcription factors shared between different NC populations
Genes (67): ALX3, ALX4, ATF2, ATF3, ATOH8, BACH1, BCL6B, CEBPD, CITED1, CREBRF, CSRNP1, ELF4, ELK3, ERG, ETS2, ETV3, FLI1, FOXC1, FOXC2, FOXK1, FOXN2, FUBP1, GLIS2, GTF2IRD1, HIVEP1, HMGA2, HMGB2, JUN, JUND, KMT2A, MECOM, NCOA3, NFAT5, NFE2L2, NR1D1, NR2F6, PBX1, PBX3, PHF1, PHOX2A, PLAG1, RARG, REL, RREB1, SMAD5, SP3, SPEN, TCF12, TEAD1, TEAD3, TFAP2E, TFEC, TLE4, TSC22D3, ZFP36L2, ZFPM2, ZKSCAN8, ZNF226, ZNF280C, ZNF561, ZNF568, ZNF571, ZNF585A, ZNF699, ZNF746, ZNF792, ZSCAN9

Column: elife-35786-supp3.xlsx-Sheet1-Unnamed_6
Caption: of distinct axial identity. The detailed list of all TFs can be found in **Supplementary file 3**  List of transcription factors shared between different NC populations
Genes (78): ATF6B, CDX2, DACH1, E2F5, EGR3, FOS, FOXD2, FOXP2, GTF2IRD2B, HDAC5, HOMEZ, HOXA3, HOXA4, HOXA5, HOXA6, HOXA7, HOXB3, HOXB4, HOXB5, HOXB6, HOXB7, HOXB8, HOXC4, HOXC5, HOXC6, HOXC8, HOXD3, HOXD4, ID3, IKZF4, INSM1, ISL1, JUNB, KLF11, MEF2A, MITF, MRTFB, NEUROD1, NEUROG1, NFATC4, NFKB1, NFYC, NPAS3, ONECUT2, PLAGL1, POU5F2, PPARD, PURB, RB1, RELA, RFX2, RFXANK, SIX1, SREBF2, STAG1, STAT4, TCEAL1, TCF25, TSC22D1, UHRF1, ZBTB18, ZFX, ZIC1, ZMYM5, ZNF112, ZNF2, ZNF250, ZNF3, ZNF37A, ZNF383, ZNF436, ZNF514, ZNF518B, ZNF584, ZNF621, ZNF79, ZNF846, ZSCAN5A

Column: elife-35786-fig3-figsupp1-data1.xlsx-Sheet1-Unnamed_1
Caption: Raw data for Figure 3—figure supplement 1
Genes (6): CDX1, CDX2, NKX1-2, SOX1, SOX2, TBXT
